Paper: PMC9189831 (part 3 of 3)
Source: Rummagene, which extracts columns of genes from supplementary tables. Genes are given as human symbols even where the study used another organism, and not in the table's order.

Column: jitc-2022-004688supp001.xlsx-S5-Unnamed_29
Genes (64): ABCA2, ACSL3, ADRA2B, ADRM1, ARFIP2, ATP2A2, AVPR1A, BAIAP2L1, BIRC5, BLK, C4BPB, CASK, CCND3, CD99, CLK4, CNTFR, COPRS, COX7A2, CST7, DNASE1L2, DYNC2H1, EFHC1, EIF2AK3, ESRP2, FAH, FKBP4, GBP2, HSD17B10, ICAM2, IRF3, ITGAL, ITGB2, LONP1, MCTP2, MINPP1, MNAT1, NCOA3, NCR3, NDUFAB1, NELFE, NFYB, NKIRAS1, NOLC1, NPTN, NSDHL, PCNA, PEA15, PIK3R2, POLE, PPFIA4, PSMG1, PTGR1, RETSAT, RFC2, RXRA, SCAMP1, ST14, TGIF1, TPD52L1, TRAF6, XAF1, XRCC6, ZNF276, ZNF35

Column: jitc-2022-004688supp001.xlsx-S5-Unnamed_30
Genes (62): ABCA13, ACACA, ACOX3, ACP5, ACTG1, ADCY6, ADIPOR1, B4GALT2, BARD1, BHLHE40, C5, CCHCR1, CCNB2, CD40, CDK6, CFAP96, CFLAR, CHEK1, CLEC10A, CLN3, CREBBP, DCUN1D1, DIO1, EDF1, EPSTI1, ESRRA, HIBCH, HK2, HLA-DPA1, HLA-F, HRAS, HSPA5, IL27RA, ITGB7, ITIH1, KIF22, KLRC3, MRPL48, MTX2, MXD1, NAMPT, NAV2, NDUFA13, NEXN, NHLH2, NMU, NPHP1, NT5E, NUDT15, NXT2, PDXK, POLR2H, PRDM1, PSMC4, PTGR1, S100A1, SCAMP3, SOCS3, TOP2A, TPI1, VAV1, ZAP70

Column: jitc-2022-004688supp001.xlsx-S5-Unnamed_31
Genes (60): AIM2, ALDOA, ANXA3, ARHGAP15, ATP2C1, BCKDHB, BCL2, BIRC3, CA12, CALCOCO2, CALR, CD274, CD79B, CDC6, CIITA, CYB5B, CYC1, DAD1, DDT, DIO1, DLG5, FASTKD4, HEBP2, HLA-E, IL12A, IL12B, IMMP1L, MAD2L1, MCM2, MRPL48, MSH2, NDUFAF6, NUSAP1, OSCP1, PC, PCNA, PRDX4, PRF1, PSMD4, PTPN22, RNF38, RXRA, S100A11, SH2B3, SKIL, SLC22A1, SLC2A1, SLC41A3, SMAD3, SMOX, SMS, SPAG16, SWI5, VCAM1, VPS45, YIF1A, YIPF5, ZC3H14, ZDHHC12, ZNF35

Column: jitc-2022-004688supp001.xlsx-S5-Unnamed_32
Genes (59): ABCD3, ANG, ANK1, ANXA3, ATP6V1H, B2M, BSG, CCDC127, CD226, CD80, CDC42BPG, CDH2, CEACAM3, CHAF1A, COPRS, COQ10B, DYNC2H1, ENO1, EPS8L2, FDPS, GABBR1, GCDH, GCLC, GRWD1, HIBCH, HLA-DPA1, ITGB7, KLKB1, MTHFD2, NDUFAB1, NFASC, NLRC3, NME1, NR6A1, PARVG, PDIA6, PLAU, PMS2, PSMA4, PSMD8, PTGES, RAB4A, RDH11, RND3, S100A6, SAMD9L, SHE, SLC7A5, ST6GAL1, STYXL1, TIMP3, TKTL1, TLR8, TNNI3, TPX2, TRIM14, TTK, TYMS, UQCC5

Column: jitc-2022-004688supp001.xlsx-S5-Unnamed_33
Genes (59): ATP6V0A4, ATP6V1B1, CASP7, CCL2, CCNA1, CD28, CD74, CDK1, CDKN1C, CLEC4D, CLTB, CPPED1, DBN1, DHRS7B, DNMBP, FAM162A, FASLG, FN3K, GJA1, HSF2BP, IL15, IRF8, KIF15, KRT19, KYNU, MAGEF1, MKI67, MPC2, MRPL48, MUC12, MVD, NFKBIL1, NUDT15, P4HA2, PES1, PEX6, PEX7, PHB1, PLCG1, PLK1, POLQ, PYCR1, QDPR, REV1, SATB1, SCYL1, SERP1, SMARCA2, SMS, SPAG6, SPOCK2, SRP19, TAF13, TLR6, TNFAIP3, TSKU, TSPAN7, VEGFA, VMP1

Column: jitc-2022-004688supp001.xlsx-S5-Unnamed_34
Genes (59): ADD1, ANKRD35, ANXA2, ANXA3, ATL2, BAK1, BPIFB2, CCND3, CDKN2B, CKMT2, COL4A2, COPB1, CTSS, DHCR24, DLG1, DNAI2, ELOVL3, EXO1, FGFR3, FIS1, GLRX5, ICAM4, IL10RA, KIF2C, KLF6, LSM14A, LTA, MLPH, NDUFS8, NIP7, NKX3-1, NOL3, NR1H3, NR4A3, PEX6, PLEKHF2, POLR2H, PSMB2, PSMD14, PTK7, RACGAP1, REEP6, SAMHD1, SATB1, SLC1A5, SLC35B1, SP100, STARD4, STAT1, STEAP2, TFDP2, TGM1, TLR9, TXNRD1, UBA5, VEGFA, VMP1, WEE1, XRCC2

Column: jitc-2022-004688supp001.xlsx-S5-Unnamed_35
Genes (58): ABCD3, ADCY6, ADD1, APOBEC3G, AR, ARID3A, ATP1A1, CDCA3, CDH1, CENPE, CIITA, CLIC1, COX6C, CYP2F1, EIF2AK3, EIF4G1, EIF5A, EVPL, FBXL3, GAPDH, GNE, GREB1, HLA-B, HLA-DMA, IL2RA, IL2RB, IL2RG, JAG1, LDHA, LILRA2, MDH2, MXD1, PAWR, PCNA, PDLIM5, PER2, PHKG2, PLK1, POLB, POLR2F, PRKACB, PSMD3, PSMD9, PYGB, RFC4, RSU1, SATB1, SCML1, SHMT2, SLC3A2, SLC6A3, SOD1, SURF4, TIRAP, UNG, VANGL1, XRCC4, XRCC6

Column: jitc-2022-004688supp001.xlsx-S5-Unnamed_36
Genes (56): ADD1, ADORA2B, BPHL, CA12, CASP9, CENPA, CHEK1, CHPF2, CKMT2, CMKLR1, COX6B1, CR1, DCAF13, DCUN1D1, DCXR, DDX21, DLAT, EVL, EXOSC7, GNPAT, GRPEL1, HLA-DRA, HLA-E, HMBS, HOGA1, JAG1, JAM3, JTB, KIF18B, KYNU, LFNG, LRRC23, MAGOHB, MIF, MLKL, MUC1, MUS81, PA2G4, PCSK4, PIF1, PLAUR, RALGPS2, RFC4, RIPK1, RRP12, RRP9, SH2D1B, SMO, SOD1, SWAP70, TLR8, TMPRSS3, UQCC5, USO1, YAP1, ZEB1

Column: jitc-2022-004688supp001.xlsx-S5-Unnamed_37
Genes (58): A4GALT, ADRA1B, AGRN, ALAS1, ALS2, ARFIP1, ARL6IP5, ATAT1, CASP2, CCL5, CFP, CKMT2, CRISP3, CYP39A1, DDT, DHCR24, DIAPH3, DKC1, EIF4E3, EME1, ENTPD7, FABP5, FASN, FBXO34, FDXR, GM2A, HLA-DRA, HOMER2, HSPA9, IGSF8, KLHDC7B, KLHL7, LCK, MAP3K7, MDM2, NUDT19, ORC6, PANX1, PAWR, POLL, PPRC1, PRKACB, PRRC1, PSMA7, PTTG1, RAD51, SERPINA3, SERPINB6, SERPINB9, SKP1, SLC1A5, SNAI3, TAP2, TES, TRAIP, TRIB2, UBL5, VDAC3

Column: jitc-2022-004688supp001.xlsx-S5-Unnamed_38
Genes (54): ABCB9, AQP9, BIRC3, BPGM, BSG, CBLB, CCL5, CCND3, CDC20, CEP72, CLCN2, CPAP, CYP2S1, EGLN3, EIF2S2, EML5, ENO1, FHL2, FOLR3, GLB1L2, HDLBP, HLA-DPB1, HSD17B7, HTR1B, IGF1R, IL10, IL2RB, MAFB, MRPS15, NEIL3, NOLC1, PDP1, PHLDB2, PLAUR, POLR2K, PPT1, PRKDC, PSMD12, PTGES, REEP6, RETSAT, RFC4, SCRN1, SELP, SRM, ST8SIA1, STARD4, TBKBP1, TNF, TRIAP1, TROAP, TSPAN4, VCP, YAP1

Column: jitc-2022-004688supp001.xlsx-S5-Unnamed_39
Genes (54): ADH1C, ARHGAP5, BCL2, BIRC5, BPGM, BPIFB1, CCL5, CCNB2, CD9, CDK1, CTSO, CYLD, DCXR, EIF2B5, EIF4E, EPHA5, FAH, FCGR2B, GNPAT, GTF2A2, HLA-A, IL17RB, LEP, LTF, MAP4K1, MDM2, MSH2, NAT1, NCAPH, NCR1, NDUFAF4, NDUFB4, NIN, PAWR, PDHX, PHGDH, PLA2G4F, PPP2R1B, PSMC3, PSMD7, PTGS1, PTPRE, RRM1, SCAND1, SEC24D, SLC19A2, SLC4A8, TAB1, THY1, TNNT3, TSLIG1, USP15, VAV1, VLDLR

Column: jitc-2022-004688supp001.xlsx-S5-Unnamed_40
Genes (54): ACOX1, ALG2, ANKRD1, APOBEC3D, ARHGEF11, BMP2, BOP1, CBS, CBX3, CCL2, CD2, CDC42BPG, CDH11, CHEK2, CMKLR1, CREB1, DOCK9, ECI1, GLS2, HLA-DPB1, ICAM2, IFNAR2, IFNGR1, KCNK15, KIF22, LDHA, LSM1, MAP1LC3B, MDH2, MPLKIP, NAGK, PAK3, PDZK1IP1, PLCG2, PLXNB1, PNO1, POLR2J, PRRC1, RPS6KL1, SAMD9L, SDHA, SEC61B, SERPINA3, SLC1A4, SLC27A5, SLC61A1, SMOX, SNRPD1, TALDO1, TFCP2L1, TLE4, TNFSF11, YAP1, ZW10

Column: jitc-2022-004688supp001.xlsx-S5-Unnamed_41
Genes (50): ARHGAP15, CCNA2, CD86, CREBBP, CTNNB1, DDB1, DHRS7B, EGLN3, ELANE, EXOSC1, GCDH, GCLM, GLRX5, GM2A, HLA-A, HMGA1, IFI16, IRF5, JUP, KLRG1, LAPTM5, LRRC8C, LYSMD2, MCM2, MRPS2, MVP, MXD1, NOP56, OCRL, PHLDB2, PLEK, PLK1, PSMC3, PSMD2, RFC2, RFXAP, SLC1A5, SPOCK1, SRD5A1, STAU1, TBC1D24, TDRP, TMPRSS3, TPI1, UBE2L3, UQCRFS1, UROS, WDR1, XBP1, YRDC

Column: jitc-2022-004688supp001.xlsx-S5-Unnamed_42
Genes (46): ACE, AIM2, AKT3, AMD1, BAD, BET1, CALM3, CARD11, CD209, CDC42SE2, CENPA, DCDC2, DNAJC3, EFNB3, ELOC, FAH, HSPH1, IFI44L, IL12RB1, IL18R1, IMPDH2, KIF11, KIF20A, KRT18, LDHB, MAD2L1, MCM2, MDH2, MKI67, MRPL49, NDUFB7, NDUFC2, NPM1, POLD1, PSMA5, RAD17, RETSAT, SCAND1, SLC4A8, SLC6A9, SLFN11, SULT2B1, SYK, TUFM, UROS, VEGFA

Column: jitc-2022-004688supp001.xlsx-S5-Unnamed_43
Genes (42): ADSL, ALDOA, ARCN1, BHLHE40, GMPS, HPCAL1, HRAS, HSD17B10, IDE, IGSF6, IL15RA, IRGM, KIF2C, LIN9, MCM4, MRPL15, NDC80, NELFCD, NOP14, NT5E, PIK3CA, POLR3H, POP4, PPFIA4, PSMA3, PTGR1, PTX3, RASGRP1, SERPING1, SLC2A1, SQSTM1, SRSF12, ST6GALNAC2, SYT11, TLR8, TMA7, TMCO1, TYMS, USP12, VAV1, VMA22, WDR90

Column: jitc-2022-004688supp001.xlsx-S5-Unnamed_44
Genes (41): ALYREF, APOL1, ASF1B, BPHL, BTG3, CCND1, CD63, CD74, CDKN2B, DOCK10, FANCI, HAVCR2, HLA-DOB, HSD17B7, HSP90B1, IER3IP1, IMPA2, IRAK4, IRF4, JAK1, KIF5B, KLHL7, KRT8, LMNB1, MAP1LC3B, MRPS2, MTCH2, NDUFB3, PDZD11, PHF19, POLR3G, PSMD10, PTGS2, RGS10, RPLP0, SIAH1, SMAD2, TBK1, TMEM100, TPI1, UROS

Column: jitc-2022-004688supp001.xlsx-S5-Unnamed_45
Genes (40): APOE, ATP6V1G1, B3GNT3, CLEC6A, DOCK2, EFNB3, ELL2, ERCC2, GINS2, GIT1, HADH, HEXIM1, IDI1, INCENP, KCNE4, LTF, MIF4GD, MRPS12, PDCD10, PIM3, PRKAR1A, PSMB3, PTPRE, PTTG1, RHOH, SCD, SEC11A, SELP, SH2D1A, SIT1, SLC22A23, SPHK1, SSR3, TDRP, TSG101, TTC39A, TUBG1, USP15, XRCC3, YKT6

Column: jitc-2022-004688supp001.xlsx-S5-Unnamed_46
Genes (37): ACOT8, ACSS1, ALDOA, BUB1, CLEC4D, COMMD5, CPE, DTX2, EFNA1, FBXO4, FERMT3, GCLC, GNAS, GTF3C5, HCCS, HSPH1, ICAM3, ISYNA1, ITGB2, KLF6, KLK1, MPEG1, MUC20, NEK2, NOP16, PAXIP1, PCNA, PDAP1, POP4, PRRG4, RETN, RETSAT, SERTAD3, SLC1A4, SLC25A4, STAT1, TRAIP

Column: jitc-2022-004688supp001.xlsx-S5-Unnamed_47
Genes (37): ADH1C, AGPAT2, CD99, CDC20, CFAP68, CLTC, DST, EIF4A1, ETF1, FAM50A, GRPEL1, HLA-DMA, HLA-DMB, HPCAL4, HSD17B11, IL17RB, IRAK1, ITGAE, JAGN1, MAP3K1, NAMPT, NFE2L2, OSTC, PIK3R1, PPP4R1, PRPF19, PSMC1, PTGS2, RNF166, SAMHD1, SHOX2, SLC37A1, SLC39A9, TAF9, TIPIN, TKTL1, USP24

Column: jitc-2022-004688supp001.xlsx-S5-Unnamed_48
Genes (35): AK4, ALAS1, BANF1, BHLHE40, CASP9, CBL, CCNB2, CFAP107, CXCR3, DLAT, EZR, GPR65, GSTZ1, LRRC8C, LSM14A, LYPLA2, MUC15, MUC16, PKM, PSMB5, PTPN6, RHOA, RRM1, SLC22A5, SLC25A19, SNAPC5, SPHK1, TDRD7, TIMM17A, TMED10, TPST1, WEE1, XBP1, XRCC6, ZAP70

Column: jitc-2022-004688supp001.xlsx-S5-Unnamed_49
Genes (32): AOX1, AP2S1, ATF4, BMP2, CASP10, CCND1, CCT7, CLN6, DSC2, ENTPD4, GYPC, HAVCR2, HCLS1, HMGA1, LILRA2, LMNB1, NDUFC1, NDUFV3, NUDT9, PAICS, PCBD1, PSMC3IP, PSMC4, PTGER3, RAD54B, SLAMF1, SMC4, SNRPD3, SOCS2, TOP2A, VCAM1, VDR

Column: jitc-2022-004688supp001.xlsx-S5-Unnamed_50
Genes (31): ACSL4, ATP2C1, BLCAP, CBL, CD3D, CDC6, CDK5RAP2, CXCL10, DHRS3, DUSP1, EGFR, GCLC, HCCS, HMMR, IFNGR1, IL12B, IRF2, NDUFA7, NUSAP1, POLR2D, POR, PVR, QSOX1, SATB1, SERPING1, SH2D1B, SLC30A5, SRPK1, TALDO1, TOMM22, TOMM40

Column: jitc-2022-004688supp001.xlsx-S5-Unnamed_51
Genes (29): BUB1B, C16orf54, C1QBP, CCL4, COX7C, CYTH2, FKBP14, GFUS, HPCAL1, HSPA9, ITGB7, LCP2, LMAN1, LSR, MAD2L1, MTMR10, PDE4D, PELI3, POR, PRKACB, RBX1, RFC4, RIMKLB, SARS2, SAT1, SCNN1A, TAX1BP3, TNFRSF9, TPST1

Column: jitc-2022-004688supp001.xlsx-S5-Unnamed_52
Genes (26): AFG3L2, AKAP1, APRT, ATP1B3, C1orf162, CCL5, CHEK1, CPAP, CPM, CTPS1, FKBP2, FKBP4, FOS, IL16, IRF4, MMD, MUCL1, ORMDL3, PDIA5, PRPF19, SLA, SLC12A2, SLC1A4, SQSTM1, TGM2, VLDLR

Column: jitc-2022-004688supp001.xlsx-S5-Unnamed_53
Genes (25): AIFM1, ATP6V0D1, CCP110, CD6, CFB, CKAP4, CLP1, CSE1L, DLGAP5, DRAM1, FKBP4, GLOD5, IFI44, MDK, NDUFA6, PELI1, PLAGL1, PRMT5, PSMC4, PSMD14, RRM2, TMSB15B, TYMS, VAV1, WAS

Column: jitc-2022-004688supp001.xlsx-S5-Unnamed_54
Genes (25): B2M, CDA, CEBPG, DNAJC5, EGR3, FOXC1, GPI, GRB2, HLA-A, IL2RG, KIF5B, MCM4, MTMR14, NEURL3, P4HA2, PARPBP, PLCG2, RANBP1, RTN3, RXRA, SLC22A5, SMAD3, SPRED2, TRIM36, TUBG1

Column: jitc-2022-004688supp001.xlsx-S5-Unnamed_55
Genes (25): BTG3, CAPN5, CCR2, CD244, CEBPB, CYSLTR1, ERCC8, GADD45G, GHITM, GNGT2, HYCC2, IFI16, IFI44, IRF2BP1, KLK11, LDHB, LLGL1, MDH2, MYBL2, PRDX4, SIAH2, STIP1, TNFAIP6, TPX2, WWC1

Column: jitc-2022-004688supp001.xlsx-S5-Unnamed_56
Genes (25): APOBEC3F, BCAP31, BMP2, CCND1, CD33, COQ3, EDARADD, HLA-DOA, IL18R1, IRF2, LGMN, NDUFB2, PGRMC1, PPIF, RCAN1, RMI2, RNASEH2A, SESN2, SHMT2, SLC16A3, STAT1, STK38L, TRIM28, UBE2C, WIPI1

Column: jitc-2022-004688supp001.xlsx-S5-Unnamed_57
Genes (24): ASS1, CASP4, CD209, CD83, CHAF1A, DLG1, DUSP4, FEZ2, GOT2, HLA-DRB1, HMMR, IL27RA, LCP2, LDHB, MED21, NOP56, PDLIM5, PSPH, RACGAP1, RAD51, RFC5, SAT1, TPD52L1, YWHAG

Column: jitc-2022-004688supp001.xlsx-S5-Unnamed_58
Genes (25): ADORA2B, CTSZ, EGR2, EZR, HADH, HEXIM1, HINT1, IL15, IRGM, MILR1, MSMB, MTHFD2, NCBP2, NCR3, NDUFB7, NPM1, PARP12, PDLIM5, PGLYRP3, PIK3CG, POLQ, PSMG1, RAD50, SCNN1A, VDAC3

Column: jitc-2022-004688supp001.xlsx-S5-Unnamed_59
Genes (21): BCAR1, CXCR1, DOCK4, EIF2S2, FANCA, FGL2, GFUS, HDLBP, HIVEP3, HLA-F, HMMR, ICOSLG, IDH2, NIM1K, PLK1, POLE4, RAB40C, RAPGEFL1, SLAMF8, VAMP5, XRCC6

Column: jitc-2022-004688supp001.xlsx-S5-Unnamed_60
Genes (20): CD81, CD8B, CDK4, CFB, CGN, COPB2, DRAM1, FDX1, FKBP4, GAPDH, GPR83, HAVCR2, KIF20B, MRPS30, POLA2, SLC39A6, SMUG1, SNRPD1, SPC25, TRIL

Column: jitc-2022-004688supp001.xlsx-S5-Unnamed_61
Genes (19): BRCA1, C1QC, CD86, CDC20, CFHR3, CHEK1, CXCL9, CYCS, F2R, ILF2, KLRC2, MXD3, NXT1, PIAS1, RPA3, SORD, TEP1, TXN, ZNF618

Column: jitc-2022-004688supp001.xlsx-S5-Unnamed_62
Genes (17): CCNA2, CLEC6A, COX6C, CSF2RB, DYRK2, FCGR3B, HSPE1, IKZF2, LY75, MCM4, NT5C, PMM2, TK1, TLR10, TLR4, TP53BP1, VDAC3

Column: jitc-2022-004688supp001.xlsx-S5-Unnamed_63
Genes (15): ABI1, AURKB, B4GALT7, CD81, FGL2, FOXC1, KIF15, LILRA4, NABP2, NDUFA8, POLL, RAN, SERPING1, TES, UBE2E2

Column: jitc-2022-004688supp001.xlsx-S5-Unnamed_64
Genes (15): ADAM19, CCND3, DCTPP1, FAS, HLA-E, HSPA4, ICAM3, MAPK13, MDH2, MGMT, MYBL2, POLR2E, SMAD1, SSBP1, TIMM8B

Column: jitc-2022-004688supp001.xlsx-S5-Unnamed_65
Genes (16): ARHGAP18, CCL16, DDB1, DIAPH3, FPR2, IL2RB, KPNA2, LGALS9, MRPL15, PAM, PLIN2, PPIF, QDPR, RACGAP1, TAF6, TMT1B

Column: jitc-2022-004688supp001.xlsx-S5-Unnamed_66
Genes (16): CAPN3, CCL5, ETF1, GOT2, HLA-DQB1, IDO1, MGAM, OSGEP, PIK3R6, PLK1, POLD1, RETSAT, RFC2, RFC4, SMAD5, TPD52L1

Column: jitc-2022-004688supp001.xlsx-S5-Unnamed_67
Genes (15): ACSL3, AURKB, CD86, CTPS1, GATA1, HLA-A, LIG3, NOS2, NT5E, POLR2F, PSMD1, RAC2, RAPGEFL1, TARBP2, TXNL4A

Column: jitc-2022-004688supp001.xlsx-S5-Unnamed_68
Genes (16): C17orf100, CD74, DDX21, HMGB1, HSPA5, LCK, MTHFD2, NXT1, PLK4, POLA1, RABGAP1L, RANBP1, SLAMF7, TIMM50, TUBB4B, YWHAG

Column: jitc-2022-004688supp001.xlsx-S5-Unnamed_69
Genes (15): COCH, CST3, DLAT, GALK2, HELLS, IFNGR1, LY9, PLK1, PSMA4, RAD23B, SLCO4C1, SOCS3, SORD, STAT1, STMN1

Column: jitc-2022-004688supp001.xlsx-S5-Unnamed_70
Genes (14): ALAS1, APOBEC3H, CASP4, CCNA1, DEPDC1, ERCC2, FLVCR2, LILRB1, POLR1C, PRDX4, PRF1, PSMB2, RPN1, TRAIP

Column: jitc-2022-004688supp001.xlsx-S5-Unnamed_71
Genes (13): CD226, CD55, CDK4, DCXR, DEPDC1, HLA-DMA, MAD2L2, MPP1, PSMA8, PSMD3, SLC1A5, STMN1, TOMM22

Column: jitc-2022-004688supp001.xlsx-S5-Unnamed_72
Genes (11): APBB1, FGR, G6PD, HSPD1, KPNA2, MTHFD2L, NDUFA2, PLK4, PSMA6, TDG, TNFAIP3

Column: jitc-2022-004688supp001.xlsx-S5-Unnamed_73
Genes (11): BRIP1, CCT2, CYBB, FCGR2B, HLA-DRA, KIF11, NDUFB4, PAXIP1, RDH11, STMN1, VAPA

Column: jitc-2022-004688supp001.xlsx-S5-Unnamed_74
Genes (10): CENPM, FASLG, GFPT1, GPI, MED1, NR1H3, PPIA, SDHA, SLC7A1, SLX1B

Column: jitc-2022-004688supp001.xlsx-S5-Unnamed_75
Genes (11): ALDH7A1, HBB, HLA-B, IRF4, MALT1, NDC80, POR, PPA1, RRP9, UNG, XRCC6

Column: jitc-2022-004688supp001.xlsx-S5-Unnamed_76
Genes (11): ALDOA, CDK4, CLEC4C, HSPA5, KIR3DL1, LMNB1, MRPS11, NOLC1, POLE2, TAP2, VEGFA

Column: jitc-2022-004688supp001.xlsx-S5-Unnamed_77
Genes (11): CCL14, CDCA8, EIF4E, ELOB, EXT2, G6PD, HSP90B1, INCENP, LY86, NDUFB6, TREML2

Column: jitc-2022-004688supp001.xlsx-S5-Unnamed_78
Genes (11): AIFM1, BUB1, CALR, CR1, HLA-A, NDUFV3, PARG, PKM, RAD23B, RAN, TREM2

Column: jitc-2022-004688supp001.xlsx-S5-Unnamed_79
Genes (11): CYB5B, DKC1, GATA3, GPR65, IRF3, KPNA2, MRPS22, POLE, TALDO1, TREM1, UBE2L3

Column: jitc-2022-004688supp001.xlsx-S5-Unnamed_80
Genes (11): CANX, DHCR24, IFNGR1, IL12RB1, NOLC1, ORM1, PRKACA, RRM2, RTEL1, SLC25A11, VLDLR

Column: jitc-2022-004688supp001.xlsx-S5-Unnamed_81
Genes (11): ATP6V1D, E2F2, E2F8, EIF4A1, FANCE, GGH, MNDA, SEC14L1, SRD5A1, TGFB1, XYLT2

Column: jitc-2022-004688supp001.xlsx-S5-Unnamed_82
Genes (11): CD180, FGR, LDHB, LIG3, MRPL9, RAD50, RBX1, S100A12, STARD4, SYK, TPST1

Column: jitc-2022-004688supp001.xlsx-S5-Unnamed_83
Genes (10): GYS1, HSPE1, LCP2, PGK1, PSMB6, RNF8, SERPINB9, SMC4, TIMELESS, TIMM10

Column: jitc-2022-004688supp001.xlsx-S5-Unnamed_84
Genes (10): AMD1, BRCA1, GPR84, GSPT1, NCK1, PDP1, PGAM1, PRDM1, RAD1, RRM2

Column: jitc-2022-004688supp001.xlsx-S5-Unnamed_85
Genes (10): ASCC3, ATP6V1G1, BIRC3, CLNS1A, CXCR2, FCGR2B, MCM3, PHF5A, PPIA, PSMA4

Column: jitc-2022-004688supp001.xlsx-S5-Unnamed_86
Genes (10): CCT7, HES1, KIF5B, LEP, LMNB1, NDUFS1, PLOD2, PSMB5, RPS3A, VLDLR

Column: jitc-2022-004688supp001.xlsx-S5-Unnamed_87
Genes (10): CXCL9, HAX1, HSPD1, NDUFA1, NLRP1, PRDX3, PSMC4, RAD23B, SPRTN, TUBB

Column: jitc-2022-004688supp001.xlsx-S5-Unnamed_88
Genes (9): ATP6V0B, CD7, CDC5L, E2F4, EIF3B, GMPS, POLD1, PSMD8, TRIM22

Column: jitc-2022-004688supp001.xlsx-S5-Unnamed_89
Genes (9): BARD1, BCAT1, BRMS1L, C5, LSM7, MFN2, PPIA, SIGLEC15, TLE3

Column: jitc-2022-004688supp001.xlsx-S5-Unnamed_90
Genes (8): CCT6A, FAS, KIF20B, MAPK13, MRPL11, NOLC1, PIK3CD, PPM1G

Column: jitc-2022-004688supp001.xlsx-S5-Unnamed_91
Genes (7): CCP110, GSPT1, NF2, PA2G4, RRP9, THY1, TLR7

Column: jitc-2022-004688supp001.xlsx-S5-Unnamed_92
Genes (7): ABCF2, ANXA2, CCL4, CD86, PSMA1, SMC4, STIL

Column: jitc-2022-004688supp001.xlsx-S5-Unnamed_93
Genes (6): C8B, DONSON, GBP2, PLOD2, SNRPD2, XCL2

Column: jitc-2022-004688supp001.xlsx-S5-Unnamed_94
Genes (6): BUB1, CD79A, FASTKD4, ICAM2, PSMD14, SRM

Column: jitc-2022-004688supp001.xlsx-S5-Unnamed_95
Genes (5): ATAD2, ATP6V1D, CREBBP, KRT1, VBP1

Column: jitc-2022-004688supp001.xlsx-S5-Unnamed_96
Genes (6): COPS5, EIF4G3, MCM3, PSMD12, SHC1, SIGLEC14

Column: jitc-2022-004688supp001.xlsx-S5-Unnamed_97
Genes (6): BHLHE40, COX5A, DLGAP5, MLEC, ST8SIA4, WAS

Column: jitc-2022-004688supp001.xlsx-S5-Unnamed_98
Genes (5): DYNLL1, MLLT11, PTPN6, PWP1, SNRPB

Column: jitc-2022-004688supp001.xlsx-S5-Unnamed_99
Genes (6): HK2, IFNG, PSMA7, SLBP, SNRPB2, XAF1

Column: jitc-2022-004688supp001.xlsx-S5-Unnamed_100
Genes (5): AIM2, CD9, CSF1, GINS3, GLO1

Column: jitc-2022-004688supp001.xlsx-S5-Unnamed_101
Genes (6): CBX3, GZMA, NOD1, PDXK, PSMC3IP, UCHL5

Column: jitc-2022-004688supp001.xlsx-S5-Unnamed_102
Genes (6): ARPC1A, CD40, GSPT1, SNRPA, SQSTM1, TLR8

Column: jitc-2022-004688supp001.xlsx-S5-Unnamed_103
Genes (6): DEGS1, ERH, FGG, JAK1, PNO1, UNG

Column: jitc-2022-004688supp001.xlsx-S5-Unnamed_104
Genes (6): AK4, CALCOCO2, IL12A, LRG1, NOP56, RAD51AP1

Column: jitc-2022-004688supp001.xlsx-S5-Unnamed_105
Genes (5): CD80, ISG15, NPM1, OPTN, SEC11A

Column: jitc-2022-004688supp001.xlsx-S5-Unnamed_106
Genes (5): ACP1, ACTG1, CORO1A, IL4R, SLC37A4

Column: jitc-2022-004688supp001.xlsx-S5-Unnamed_108
Genes (5): APOE, JAK2, PLAU, SLC25A3, YKT6

Column: jitc-2022-004688supp001.xlsx-S5-Unnamed_109
Genes (5): APEH, CLEC4D, MRPS18B, PGK1, TLR6

Column: jitc-2022-004688supp001.xlsx-S7-Supplemental_Table_S7_Differential_enrichment_in_post-neoadjuvant_immunotherapy_tumors_for_innate_immunity_gene_expression_programs
Genes (30): ATG7, ATP6V0D2, CD46, CDC50A, CHIT1, CPNE3, CTSZ, ELANE, FAF2, FUCA1, HGSNAT, IKBKB, LEAP2, MAN2B1, MAP3K14, MS4A2, MYO9B, PTPRB, PYGB, QPCT, RAP1A, RIPK3, RNF125, SAA1, SIGLEC15, TREM2, TREX1, TRPM2, UBE2K, WASL

Column: jitc-2022-004688supp001.xlsx-S8-Supplemental_Table_S8_Differential_enrichment_in_post-neoadjuvant_immunotherapy_tumors_for_the_Interferon_Gamma_Response_gene_expression_program
Genes (30): B2M, BPGM, BTG1, CD69, GBP6, GPR18, HIF1A, HLA-DMA, IFNAR2, IL15RA, IL18BP, IRF5, IRF8, IRF9, ISG20, KLRK1, LGALS3BP, NAMPT, NLRC5, PTPN1, PTPN6, RIPK1, RTP4, SELP, TNFAIP3, TRIM14, TXNIP, XAF1, XCL1, ZBP1

Column: jitc-2022-004688supp001.xlsx-S10-Supplemental_Table_S10_Genes_Analyzed_by_TEC-Seq
Genes (78): ABL1, AKT1, ALK, APC, AR, ATM, BRAF, BRCA1, BRCA2, CCND1, CCND2, CCND3, CD274, CDH1, CDK4, CDK6, CDKN2A, CSF1R, CTNNB1, DNMT3A, EGFR, ERBB2, ERBB4, ESR1, EZH2, FBXW7, FGFR1, FGFR2, FGFR3, FLT3, GNA11, GNAQ, GNAS, HNF1A, HRAS, IDH1, IDH2, JAK2, JAK3, KDR, KIT, KRAS, MAP2K1, MET, MLH1, MPL, MTOR, MYC, MYCN, NPM1, NRAS, NTRK1, NTRK2, NTRK3, PALB2, PDGFRA, PIK3CA, PIK3CB, PIK3R1, POLD1, POLE, PTCH1, PTEN, PTPN11, RB1, RET, RNF43, ROS1, SMAD4, SMARCB1, SMO, SRC, STK11, TERT, TP53, TSC1, TSC2, VHL

Column: jitc-2022-004688supp001.xlsx-S14-Unnamed_2
Genes (15): ALK, AR, BRAF, BRCA2, DNMT3A, EGFR, KIT, KRAS, MET, NRAS, PIK3CA, PTEN, STK11, TP53, TSC1
